Paper: PMC9925697
Source: Rummagene, which extracts columns of genes from supplementary tables. Genes are given as human symbols even where the study used another organism, and not in the table's order.

Column: noac138_suppl_supplementary_table_s1.docx-1-Myeloid_panel
Caption: antibodies simultaneously at 4 °C for 20 min. The antibodies used are listed in **Supplemental Table S1**  Click here for additional data file
Genes (16): ICAM1, IRF4, CCR2, CD8A, CD4, FCGR1A, SIGLEC1, CD274, CD40, ICOSLG, CD19, CD86, XCR1, CD80, CSF1R, DPP4
